Source: Rummagene, which extracts columns of genes from supplementary tables. Genes are given as human symbols even where the study used another organism, and not in the table's order.

Genes (24): ALK APC AR ARID1A ATM ATR B2M BARD1 BCL2L11 BCOR BLM BRAF BRCA1 BRCA2 BRINP3 BRIP1 CARD11 CASP8 CBL CCND1 CCNE1 CD274 CD74 CDH18
Column: mmc1.docx-0-AKT1

Genes (24): CDK6 CDKN1A CDKN1B CDKN2A CHEK1 CHEK2 CREBBP CSMD3 CTNNB1 DIS3 DNMT3A EGFR EMSY EP300 EPHA3 EPHA5 EPHA7 EPHB1 ERBB2 ERBB3 ERBB4 ESR1 FANCA FANCI
Column: mmc1.docx-0-CDK4

Genes (24): FGF19 FGF3 FGF4 FGFR1 FGFR2 FGFR3 FLT1 FLT3 FLT4 GATA2 GATA3 GRIN2A H1-2 H3-5 H3C2 H3C8 HGF HRAS IDH1 IDH2 IGF2 IKZF1 IL7R INHBA
Column: mmc1.docx-0-FBXW7

Genes (24): JAK2 KDM5A KDM6A KDR KEAP1 KIT KMT2D KRAS LRP1B MAP2K1 MAP3K13 MAX MCL1 MEN1 MET MLH1 MRE11 MSH2 MSH6 MTOR MUTYH MYC MYCN NAV3
Column: mmc1.docx-0-JAK1

Genes (24): NF1 NFE2L2 NOTCH1 NRAS NTRK1 NTRK2 NTRK3 PAK5 PALB2 PARP1 PDGFRA PDGFRB PIK3C2G PIK3C3 PIK3CA PIK3CG PIK3R1 PMS2 POLD1 POLE PPP2R1A PRKDC PRKN PTEN
Column: mmc1.docx-0-NBN

Genes (24): PTPRT RAD50 RAD51B RAD51C RAD51D RAD54L RAF1 RARA RB1 RBM10 RET RNF43 ROS1 RUNX1 SETD2 SMAD4 SMARCA4 SOX2 SOX9 SPOP SPTA1 SRC STAG2 STK11
Column: mmc1.docx-0-PTPRD

Genes (13): NRG1 SMARCA4 TERT TGFBR2 TP53 TP63 TRIM58 TRPC5 U2AF1 VEGFA VEGFB VHL YES1
Column: mmc1.docx-0-TBX3

Genes (27): ARID1B AXL BRCA1 CCND2 CDKN1A CRKL DICER1 EPHA3 ERCC5 GNAQ IDH2 JAK1 KRAS MDM2 MUTYH NFKBIA NTRK2 PDGFRA POLD1 PTPRD RARA ROS1 SETD2 SOX2 TCF7L2 TP53 XRCC2
Column: mmc1.docx-1-ABL1

Genes (29): ARID2 B2M BRCA2 CCND3 CDKN1B CSF1R DNMT3A EPHA5 ERG FANCD2 FGF19 FLT3 IFNG JAK2 KMT2C LRP1B MDM4 MYC NKX2-1 NTRK3 PDGFRB POLE RAC1 RB1 RPTOR SF3B1 SOX9 TSC1 ZMAT3
Column: mmc1.docx-1-ACVR1B

Genes (28): ASXL1 BAP1 BRD4 CCNE1 CDKN2A CTCF EPHB1 FANCE FGF3 FLT4 GRIN2A IFNGR1 JAK3 MAF MED12 MPL MYCL NOTCH1 PALB2 PDK1 POT1 RAD50 RBM10 RUNX1 SLX4 SPOP TET2 TSC2
Column: mmc1.docx-1-AKT1

Genes (27): ATM BARD1 BRIP1 CD274 CDKN2B CTNNA1 EGFR ESR1 FANCF FGF4 FOXA1 GRM3 IGF1R JUN MAP2K1 MEF2B MRE11 MYCN NOTCH2 PIK3CA PRKN RAD51 RECQL SDHA SMAD2 TGFBR2 TSHR
Column: mmc1.docx-1-AKT2

Genes (30): ATR BCL2 BTK CDC73 CDKN2C CTNNB1 EIF1AX ERBB2 EXT1 FANCG FGFR1 FOXL2 HDAC1 IKBKE KDM5A MAP2K2 MEN1 MS4A1 MYD88 NOTCH3 PARP1 PIK3CB PRDM1 RAD51B RECQL4 SDHAF2 SMAD3 STAG2 TMEM127 U2AF1
Column: mmc1.docx-1-AKT3

Genes (28): BCL2L1 CARD11 CDH1 CEBPA CUL3 EMSY ERBB3 EXT2 FANCL FGFR2 FOXP1 HGF IKZF1 KDM5C MAP2K4 MET MSH2 NBN NPM1 PAX5 PIK3CG RAD51C RET SDHB SMAD4 STAT3 TMPRSS2 VEGFA
Column: mmc1.docx-1-ALK

Genes (30): AURKA BCOR CASP8 CDK12 CHEK1 CYLD EP300 ERBB4 EZH2 FANCM FGFR3 FUBP1 HNF1A IL7R KDM6A MAP3K1 MITF MSH3 NCOR1 NRAS PBRM1 PIK3R1 PTCH1 RAD51D RHOA SDHC SMARCA4 STK11 TNFAIP3 VHL
Column: mmc1.docx-1-APC

Genes (29): AMER1 AURKB BLM CBFB CDK4 CHEK2 DAXX ERCC1 FAS FGFR4 GALNT12 HOXB13 INPP4B KDR MAPK1 MLH1 MSH6 NF1 NSD1 PCK1 PIK3R2 PTCH2 RAD52 RICTOR SDHD SMARCB1 SUFU TNFRSF14 WRN
Column: mmc1.docx-1-AR

Genes (26): ABRAXAS1 AXIN1 BMPR1A CBL CDK6 DDR1 EPCAM ERCC3 FH GATA3 HRAS IRF2 KEAP1 MAX MLH3 NF2 PDCD1 PMS1 PTEN RAD54L RINT1 SERPINB3 SMO SYK TOP1 WT1
Column: mmc1.docx-1-ARAF

Genes (29): AXIN2 BRAF CCND1 CDK8 CREBBP DDR2 EPHA2 ERCC4 FANCA FAT2 FLCN GNA11 IDH1 IRS2 KIT KMT2A MTOR NFE2L2 NTRK1 PDCD1LG2 PMS2 PTPN11 RAF1 RNF43 SERPINB4 SOCS1 TBX3 TOP2A XPO1
Column: mmc1.docx-1-ARID1A

Genes (59): ACTG1 AHNAK BCL6 BRSK1 CDA CHD9 CNOT4 COPS2 CSNK1A1 DHX35 DNMT3B ECT2L ELAC2 EPHA4 ETS1 FCRL4 FN1 FZD1 GLB1L3 GPX1 HCN1 HMCN1 HSD3B1 IGF1 IL6ST ITGB3 KEL LCP1 LRRC7 LRTM3 MAPK3 MIA2 MTHFR NCAM2 NFE2L3 NRG1 OGDH P4HB PCDH18 PHF6 PLCG1 PRRX1 PTPRB RANBP2 RHOT1 RSPO2 SGCZ SMC1A SPRR3 SUCLG1 TENM3 TENT5C TNFSF10 TPR TTF1 UMPS WDTC1 XIAP ZFP36L2
Column: mmc1.docx-3-ABCA13

Genes (66): ACTG2 AKAP9 ARAP3 ASMTL BBC3 BCL9 BRINP3 BRWD1 CACNA1E CCNA1 CDH11 CHFR CNTN1 CPS1 CSNK1G3 DHX9 DOCK2 EED ELF1 EPHA7 FGF10 FNDC4 G3BP1 GLI1 GRB7 H2AC17 H3C8 HDAC4 HNF1B HSP90AA1 IGF2 ITK LEF1 LRRK2 MCC MLLT3 MPEG1 MTRR NCF2 NKX3-1 NRP2 NSD2 OMD PABPC1 PCSK6 PIK3C2A PLCG2 PPP1R17 PRX PTPRK RASA1 RIT1 RSPO3 SEMA3A SGK1 SLC67A1 SMC1B SPSB4 SUCLG2 TERT TLR4 TRAF2 TUBA3C UPF3B XPC ZFPM2
Column: mmc1.docx-3-ABCB1

Genes (57): ALB ARFGEF1 ASPM BBS9 BCORL1 BTLA CADM2 CCNB3 CDH18 CNTN5 CTLA4 CYP2C8 DOCK7 EEF1A1 ELF3 FAP FGF12 FOXA2 G3BP2 GSK3B H3C10 HDAC9 HNRNPDL HSP90AB1 ING1 ITSN1 KLF4 LGALS8 LYN MCM3 MMP11 MUC5B NCF4 NLRC3 NRXN1 NSD3 OPCML PABPC3 PCSK7 PIK3C2B PLK1 PPP6C PSG2 PTPRO RASGRP1 RNASEL RUNX1T1 SEMA3E SH2B3 SLC22A2 SNCAIP SPTA1 TBX15 TET1 TRAF7 TUBB3 XRCC1
Column: mmc1.docx-3-ABCC1

Genes (57): ACVRL1 AMOT ARFGEF2 ASTN1 BCAS1 BCR BUB1 CALR CCT3 CDH23 CHN1 CNTNAP1 CRLF2 CTNNA2 CYP2D6 DPYD EGFL7 ELMO1 EPHB4 ETV6 FASLG FGF14 FOXO1 GAB2 GSTM5 H3C11 HECW1 HOXA11 HSPA8 JARID2 KLHL5 LIFR MDC1 MMP2 MYH11 NCK1 NOD1 NTM OR11G2 PAG1 PDCD11 PIK3C2G PRDM16 PSIP1 PTPRS ROBO1 RUNX2 SEMA6A SNTG1 SRD5A2 TBX22 TMEM132D TRIM24 USP6 WIPF1 XRCC3 ZNF217
Column: mmc1.docx-3-ABCC11

Genes (60): ADAM29 ADGRL2 ANGPT1 ARHGAP29 ASXL2 BCL10 BIRC3 CAMTA1 CCT5 CDK13 CNTNAP5 CRNKL1 CTNND1 DDB1 DLC1 DRGX EGR3 ELN ELOC EPOR EWSR1 FAT3 FGF23 FOXO3 GABRA6 GMPS GSTP1 H4C9 HOXA13 HSPD1 KALRN KNSTRN MACF1 MECOM MN1 MYH14 NCOA3 NOS3 NUMA1 OR2T4 PDE4DIP PIK3C3 PLXNB2 PREX2 PSMB1 PTPRT REL ROBO2 RXRA SERPINA7 SNX29 SRGAP1 SVEP1 TFDP2 TNFSF11 TRIM58 TXNIP USP8 WNK1 ZNF384
Column: mmc1.docx-3-ABCC2

Genes (60): ANK3 ARHGAP35 BMPR2 CASP1 CCT6B CHD1 CLDN18 COL1A1 CRTC1 CUX1 DMD DTX1 EIF2AK3 EME2 EPPK1 EZR FAT4 FGF6 FOXQ1 GATA1 GNA13 GUSB H1-2 H2BC12 H3-4 HOXA3 HSPH1 INPPL1 KAT6A KRTAP5-5 LPP MAD1L1 MEF2C MNDA MYH9 NOTCH4 NUP107 NUTM1 OR4A15 PAK3 PDGFB PIM1 PNRC1 PRF1 PSMB5 PTPRU RELN ROBO3 SHH SOD2 SRGAP3 SYNCRIP TFE3 TNN TRIO TYMS VEZF1 WNT5A YY1AP1 ZNF521
Column: mmc1.docx-3-ABCG2

Genes (55): AGO3 ANKRD11 ARID4B ATP11B BCL11B BNC2 CASQ2 CD22 CHD1L CILK1 CLP1 COL26A1 CSF1 CXCR4 DCC DNAH6 DUSP22 EPS15 F8 FCGR1A FLG FRMPD4 GATA2 GNG2 H1-3 H2BC17 HLA-A HOXA9 INSR KAT6B L3MBTL1 LRP2 MGA MYO3A NCOR2 NUP210 OR4C6 PDILT PKD1L2 POLQ PRKAA1 PTGS1 RAB35 RFC1 ROCK1 RYR2 SETDB1 SI SRSF2 SYNE1 TCF3 TYR WSCD2 ZBTB16 ZNF638
Column: mmc1.docx-3-ABL2

Genes (61): AFF1 ARID5B ATP12A BPTF CBLB CD33 CHD4 CLSPN COL5A1 CPB2 CSF3R CYBA DDX3X DNAJB1 DYSF EIF3A EML4 ERBIN FAM131B FCGR2A FLII FUS GFRAL GPC3 H1-4 H3-3B HLA-B HOXC13 ICOSLG IRF4 LAMA2 LRP4 MAML2 MIB1 MSH4 MYOD1 NCSTN NUP93 OR5L2 PAX3 PER1 PKHD1 PLAC8 POM121 PRKCB PTGS2 RAC2 RGS3 RPGR SBDS SF1 SIN3A SOX10 SRSF7 TCF4 THBS2 TP63 TRRAP UBE2D2 WWOX ZNF750
Column: mmc1.docx-3-ACACA

Genes (61): ADGRA2 AFF2 ARNT ATP1A1 BRD2 C3orf70 CBR1 CD5L CHD6 CLTC COL5A2 CSMD1 CYP19A1 DDX5 DNM2 E2F3 EIF4A2 EPC1 ERCC2 FAM135B FCGR2B FLNC FXR1 GIGYF1 H3-5 H3C3 HLA-C HOXD11 ID3 IL21R IRF6 KCNQ2 LATS1 LRP5 MAML3 MIOS MSN NAP1L1 NDUFA13 NR2F2 NUP98 OR6F1 PAX7 PGR PLAG1 PRKCI PTPN13 RAD21 RHEB RPS6KB1 SCUBE2 SF3A1 SLC16A1 SOX17 STAG1 TAF15 TP73 TSHZ2 UBR5 WWP1 ZFHX3
Column: mmc1.docx-3-ACINI

Genes (61): AFF3 APEX1 ASCL4 ATP2B3 BCL3 BRD3 CBR3 CD74 CHD8 CNOT3 COL5A3 CSMD3 CYP1A1 DNMT1 EBF1 EIF4G3 EPHA1 ESR2 FCGR3A FMN2 FYN GKN2 GPS2 H2AC11 H3C4 HCLS1 HLF HOXD13 IFITM3 IRS1 KDM2B LATS2 LRP6 LSMEM1 MAP3K13 MRTFA MSR1 NAV3 NFATC4 NR4A2 OBSCN PC PHF1 PLCB1 POU2AF1 PRKDC PTPN2 RAD54B RHOH RPS6KB2 SDC4 SFPQ SPEN STAT1 TEC TPM3 TSHZ3 UGT1A1 WDR90 WWP2 ZFP36L1
Column: mmc1.docx-3-ACTB

Genes (9): APC CTNNB1 LRP1B MYC PIK3CA RB1 RBM10 SDHA TP53
Column: mmc2.pdf-0-6

Paper: PMC11533552
